Paper: PMC10561395 (part 1 of 4)
Source: Rummagene, which extracts columns of genes from supplementary tables. Genes are given as human symbols even where the study used another organism, and not in the table's order.

Column: Table_4.xlsx-FullMyeloid-HGNC_symbol; Table_3.xlsx-Myeloid_DEG-HGNC_symbol
Caption: Analysis of gene expression was performed using Seurat v**4**  Click here for additional data file
Genes (919): CLU, HES1, CCL19, FBN1, PPIF, RGS10, PIK3R5, RAB7B, TSC22D3, APBB1IP, CXCL12, TLR4, CREM, TYROBP, HMGN2, COL3A1, MAP4K4, LYN, NAMPT, COL18A1, CST3, SGMS2, MDK, CES1, WSB1, XKR8, IL10, COL1A2, CRIM1, ATP6V1B2, TASL, NR2F2, FTL, SLC8B1, BST2, SERPINH1, COL4A2, LOXL2, THBS1, MAP2K3, TNFSF15, SLC46A2, CACNA2D1, PRDX5, PSIP1, F3, HOPX, COL6A1, TPBG, PLPP1, GRAMD2B, LGMN, FGF10, TNFRSF12A, POSTN, TSC22D4, NR2F1, SERPINF1, LRRC17, TLR2, PTPN18, HTRA3, IRX2, PHF11, EIF4E, FBLN5, RNASE4, ADGRD1, PPP1R1B, SLC49A3, SLC25A4, PLEKHO1, AKR1C1, AR, IFNAR2, YWHAH, EMP2, ATP2B1, SKAP2, PRICKLE1, SNX9, SAT1, RPS6KA1, PTPRC, PCOLCE2, SELENBP1, FCGR3A, IFI30, NRP2, CD9, MGST3, IGFBP4, SGK3, KLF13, SLC2A3, MAP1A, LUM, ARNT, VCL, HLX, USP15, DBN1, OPCML, EBI3, B4GALT5, CD37, SFRP1, ADAM12, RASA3, PMEPA1, JPT1, HEG1, ARHGAP29, SCARA3, BAG2, KLF10, HSD3B7, DNASE2, SELENOM, MRAP, TCN2, FAM107A, BAMBI, EHBP1, PDXK, PRRG4, RHBDF2, TPM3, TMEM100, RAB13, NFKB2, KMT2E, EPHB3, PLEKHA5, TXNRD1, PRELP, NFYB, TCIRG1, VCAN, MYOC, RHOG, LONRF3, PHC2, SYNGR2, KHDRBS3, AREG, CYLD, LOX, IL10RA, VGLL3, CAT, SPON1, SCARB1, DIPK2A, SH3D19, LTBP1, FABP5, GPR171, MSR1, SLC15A3, RNF180, ATP6AP1, MSN, PMAIP1, PDPN, SMPDL3B, RAMP2, CLEC2D, SPRY4, CCL14, ID4, PCDH17, CCDC88A, MMP23B, C2CD4B, RIN2, IFI27, SZRD1, DAG1, SNX8, CDC42EP4, AMBN, F2R, PLPP3, NFKBIA, PTBP3, SLC15A4, NR4A1, SOCS3, FBXO30, CYP7A1, STX11, ITGB3, SLC26A2, TFPI2, MKKS, TIMP2, AIF1, FGFR1, ANGPTL2, SLC5A3, CD86, LUZP1, TCEA2, PLTP, FRZB, IFIT5, CCR7, DAAM1, TGFB2, PGM5, CXCL14, PPL, B2M, FKBP7, DUSP5, HMGA1, C1GALT1, AMPD3, LIMCH1, RARRES2, LFNG, EBF1, CORO1A, FSTL1, IQGAP1, RASSF4, PHACTR1, M6PR, MOV10, TICAM1, MMP14, DCN, LYZ, COL16A1, LAMA4, AGTR1, CASP10, CCSER2, MGP, TFEC, ADAMTS2, FRMD6, TGFB1, IL6ST, ZBTB38, CALD1, SVIL, CYTH1, EZR, PI4K2A, MAGED1, EFNA1, CYP1B1, NDEL1, SERPINB2, ARHGEF2, GPR183, ALOX5AP, RSAD2, LAMB1, NFE2L2, IGFBP7, ASPN, SLC7A11, DSEL, IL7R, USP2, SVEP1, PID1, FAM43A, PGM2, CARHSP1, CCL8, FOLR3, LYVE1, IL1B, S100A4, BAG3, ADAMTS4, CXCL16, CD44, TNRC6C, SRPX, PDGFRB, TUBB6, CD80, GNG2, NFIX, C1QTNF1, MFAP2, CBLB, NIBAN1, EN1, ZFP36L2, RSPO3, NFIB, PRR13, TAGLN, EIF4EBP1, UCK2, P4HA2, RNF13, SFRP4, PEAR1, PTN, SSBP1, F2RL2, RILPL2, MTUS1, TENT5A, CD14, GASK1A, C4BPA, EPCAM, MFAP4, VEGFA, SRSF3, SERPING1, RALGDS, ARG1, PLXDC2, NBL1, SEPTIN11, ISLR, FNIP2, ALDH1A2, IRF5, SULT2A1, SOX9, SMOC2, PILRA, ISG15, PTGES, COXFA4L3, IGF1, ALDH9A1, RBM47, CAB39, SLC7A7, TPPP3, PDGFRL, THY1, CDKN1C, CFP, LAPTM4B, SLC38A10, ZEB2, CD40, PTPRE, SRSF7, GNG11, SIRPA, TCIM, DNASE1L3, NHERF2, MTSS1, PLAC9, HAS2, TRIM47, MMP19, CRYAB, GMFG, COL5A3, TNIP1, ABI3BP, FXYD7, NFKBIE, ABCA6, LENG9, OAS2, CRABP2, CADM1, MMP2, CCN5, DYRK2, CCR5, SPTBN1, GSN, FAM111A, LCOR, ITIH4, CCDC82, AK1, PHLDB1, BGN, APOD, CHD9, AHR, ANGPTL4, RAPGEF6, JAG1, LTBP4, CHPF, MYO1B, CD248, GAS6, LGALS9, MDFI, LPL, UACA, IGFBP6, PTPN13, PISD, LCP2, GGTA1, NLRP3, LCP1, RASL12, TMED3, LGALS3, SPARCL1, GCK, LIFR, CACYBP, KDM6B, CCN1, ANKRD28, GLRX, RCN1, IRF8, TET2, FOLR2, CCL24, VIM, ITPKC, FCGR2B, PLAUR, FGFR2, APBB2, A2M, MFRP, SSPN, CSRP2, EFEMP1, GRIA2, MREG, IFIT1, RARRES1, CTSS, FCN2, KLF3, CD163, RHOJ, MSX1, ACKR3, NTRK2, FXYD5, CSF2RB, SNX10, PLEKHB2, AKAP12, STX3, LONRF2, PIK3AP1, RASGEF1B, RGS2, GLUL, PROCR, ADAMTS10, DDIT4, OSMR, FBLN1, AGAP1, SDC1, GPC1, CAV1, TRIM24, ATP6V0D1, PLS3, LHFPL2, OMD, CD53, KIAA0513, SHOX2, CLEC5A, CPE, HMGN3, MS4A2, ARID5A, PDGFD, RCSD1, GGT5, CCR1, GIMAP1, ADAMTS1, CYSTM1, MNDA, DUSP16, RBPJ, PTPRM, RASL11A, ECM2, WDR86, SPARC, LIMS2, FBLN2, VASN, TGFBR2, ING2, IFNGR1, BTG1, AQP9, GRB2, TMEM150C, PCOLCE, IGF2, GJA1, GEM, ETV1, CDC40, PTGIS, GALK2, KLF9, UAP1, DNAJA4, MRC1, P2RY14, SESN3, DST, CPZ, CD274, EPSTI1, CXCL10, AVPI1, DYRK3, NFKBID, PNP, NCF4, FSCN1, GPM6B, IFIH1, TEK, FGD2, RCN3, ABCA1, CDC42SE1, MARCKS, IL6R, PLEK, STK4, MGAT4A, CRYBG1, MDFIC, RGS1, TSPAN11, KLF4, CTSB, NID2, P4HA3, ESD, CHRDL1, SFRP2, UGCG, SNX18, ST3GAL1, TM4SF1, CD48, PATL1, LAT2, CLDN11, TNFRSF1B, LGALSL, ZBTB20, CSTB, MX2, CNN3, RAP2B, ROBO1, PARD3, SLC16A7, EVI2B, CGREF1, CAVIN3, ANTXR2, UTRN, SRSF5, PKIB, THBS2, NEGR1, ACTG1, REV3L, ATP6V1F, COX4I2, LAMC1, SPI1, CFLAR, MEDAG, DOCK10, CD46, BMP2K, PMP22, VASP, GFPT2, LDLR, CRISPLD2, ATF5, ITGB2, EFHD2, PODN, VSIG4, IRX3, GPRC5A, CSF1R, HCLS1, TNXB, ITPRIPL2, ZC3H12C, CTSL, BAZ1A, ATP8B1, EFHD1, CYTIP, STK17B, CTHRC1, HILPDA, MFAP5, POLA2, RND3, RORA, COL5A2, IL2RG, HLA-DRA, SNAI2, SNX2, SLC4A7, TMEM176B, UGDH, CIART, PRCP, OLR1, PTGER4, AOX1, MMP27, TIMP3, LAMA2, PELI1, SMTN, ANPEP, TGFBR3, FZD1, IL6, TRPS1, ITGAM, S100A10, FHL1, MFSD12, PRICKLE2, JMJD1C, ETV3, NFKBIB, CYRIB, TRIB3, FGL2, INSIG1, LGALS1, LITAF, CD59, NFKBIZ, TMEM52, GASK1B, FLRT2, LMNA, CXCL8, SPON2, ACTR3, SNAI1, EGR1, OLFML2A, PTGFR, C7, SUPT6H, SLC7A2, KIF1B, RFTN1, NPC2, ERRFI1, CCND1, RBMS3, FMO2, C1QC, NCF2, DKK2, GLA, FERMT3, ADD3, CDH11, ARHGAP18, SERPINB1, TAGAP, RUFY3, TBX3, CPM, PLAU, TSKU, C1QB, ALDH1A3, ARSK, CD72, TNFAIP3, TSC22D1, KAZALD1, IGFBP5, P2RY12, ADGRE5, JAML, KLHL21, CYBA, COTL1, EBF2, BIRC3, CTSC, PAPSS2, KLF11, PIM1, PSMD12, IL11RA, S100A16, DLC1, CNTFR, CAV2, SMAD7, MAPRE2, BCL2A1, ADM, PFKFB3, CLEC11A, IDO1, IL1A, KANK2, FKBP10, STAB1, CAMK2N1, LAMTOR3, TSPAN33, EMILIN2, CRYBG3, PCDH19, ATP6V0B, SLAMF7, PRKAR1A, MRPS6, KIAA1217, TPM1, PEBP4, ATP6V1C1, LIPA, FOXO3, CCDC80, TUBB, CD74, TPM4, THEMIS2, TMEM243, EHD4, CSGALNACT2, CPXM1, GFRA2, LARP6, GNAI1, PARD3B, NUPR1, BMP2, COL15A1, CCL5, PTX3, DPT, ARRB2, FZD4, NUS1, MAPRE1, BMPER, PRRX1, TGFB1I1, ITGBL1, THBS4, COL1A1, LSMEM1, CBR3, PYCR1, CXCR4, LTC4S, FMOD, NABP1, CCND2, STC2, LIMA1, COL14A1, RHOC, BNIP3, VAV1, PDE4B, RNF121, MAP1B, CD209, PRDM1, TNFAIP8, ARL5B, VCAM1, PGRMC1, FABP4, F13A1, LCORL, RAPGEF2, POU2F2, OGFRL1, LY86, OGN, PDGFB, ID3, AEBP1, SMC4, CSF1, NKG7, TOX4, ARID5B, CRY2, CTTNBP2NL, COL12A1, TBX2, CDK6, SLA, PEPD, VMP1, FCER1G, TBC1D1, RBPMS, FMO1, GNPNAT1, HTRA1, CEP170, GPC3, ATP1A1, IGFBP2, SMARCA1, SOD3, ZCCHC24, PLXNC1, DOT1L, REL, CCL2, P3H3, TRAF1, ADAM8, DHRS4, SERPINE2, ALCAM, GIMAP6, S100A6, NPC1, CD302, APOE, RELL1, ABRACL, PDLIM4, PRSS23, EEIG1, EMP3, FGF2, GIMAP4, ENHO, HSD11B1, SOAT1, MRC2, CLEC3B, CHORDC1, ID1, MGMT, BHLHE40, CCN2, RRBP1, GPR137B, HSPB6, SMAP2, ZBTB16, CCL23, SEMA3C, SPINT2, SLIT3, PEA15, ADAMTS5, EVA1A, COL6A3, ITIH5, GPBP1, CFD, CD83, HBEGF, ABLIM1, DSTN, RCAN1, PLEKHF1, MBP, HERC5, NFKB1, C1QA, GSPT2, GPX3, MX1, ARC, IL1R1, GK5, DUSP6, ZNF503, CYGB, ETS1, ARHGAP42, CEP78, SPP1, AKAP9, FAM167B, FMNL3, PARM1, PSAP, PALM2AKAP2, SRGN, FSTL3, LAPTM5, CXCL2

Column: Table_4.xlsx-Cluster0Mye-HGNC_symbol
Caption: Analysis of gene expression was performed using Seurat v**4**  Click here for additional data file
Genes (197): EPS8, LGMN, PLEK, MRPS6, UGCG, CTSD, ABCA1, CYTIP, CCL14, SNAI1, RALGDS, C1QA, SLC46A2, ATP6V1B2, AQP9, JAML, NPC2, TNFSF15, AREG, CTTNBP2NL, FNIP2, LCOR, TXNRD1, MSR1, RND3, STAB1, AGAP1, NRP1, SPART, CDA, PSMD12, DUSP6, RASA1, IGF1, IER5, ZNF280B, GPR171, PI4K2A, EPCAM, SLC16A7, FCRLA, ATP1B1, TLR2, CXCL16, NLRP3, GLRX, STK4, PKIB, PRSS23, IL7R, PNRC1, HLA-DMB, ABL2, NIBAN1, MGAT4A, FOS, CCL5, MREG, CRYBG1, TICAM1, TYROBP, SLC3A2, STMN1, HLA-DMA, ITGAM, AVPI1, FLNA, CEBPD, CPEB2, PNP, YWHAH, CD14, NOCT, SLC15A3, S100A6, C1QB, CD72, BCAT1, VCAM1, PTPRE, MTSS1, PIK3R1, C1QC, RUFY3, HYCC2, SNX2, TNFAIP6, MRC1, CBLB, ETS2, CD209, RGS10, PIK3AP1, CD74, RGL1, CD163, IER5L, IL1R2, SYNGR2, NFKBIB, BHLHE40, FABP5, COXFA4L3, RRAD, TUBB6, MAT2A, SLC8B1, ITPRIPL2, PIM1, PLEKHO1, TRPS1, PHLDA2, IDO1, G0S2, PISD, DNASE2, ASAH1, LYVE1, MS4A2, SCARB2, AMPD3, IL1A, VIM, RASGEF1B, HLX, CASP10, TIMP1, HMGA1, SERPINB1, TNFAIP8, JAG1, CTSZ, LSP1, SLC7A11, CXCL2, CCNYL1, ARHGAP18, IL2RG, PILRA, CCL8, CFLAR, PTPN18, SOAT1, CCL2, STOM, FXYD5, PARM1, HDAC1, CXCL10, NDEL1, S100A4, HLA-DQB1, BMP2K, APBB1IP, ADAM8, MBP, HSPB1, SH3BP5, C3, CTSL, CDC26, OLR1, CCR5, IQGAP2, HERC4, SH3BGRL3, CD9, IFIT1, FOLR2, PEPD, CDC42SE1, BST2, SMPDL3B, CPM, SNX10, C4BPA, GPR183, P2RY14, GNG2, DAB2, TSPO, HLA-DRA, NRP2, REL, SKIL, SLC31A1, CTSS, RGS1, VSIG4, RAP2B, SOD2, CCL24, CTSB, ARL5B, LYZ, EHD4, XKR8

Column: Table_4.xlsx-Cluster1Mye-HGNC_symbol
Caption: Analysis of gene expression was performed using Seurat v**4**  Click here for additional data file
Genes (544): NFKBIZ, CCNG2, SVIL, HERC6, SERPINF1, IER3, ATP1B1, GFPT2, DHRS4, FCN2, ATP6V1F, HLA-DQB1, FUNDC1, STMN1, CRYAB, IGF1, TAP1, CLU, PID1, MAN1A1, CD48, PARP14, ABI3BP, FSTL3, PPP1R15A, TNFSF9, GNAQ, ARL5B, MMP2, EBI3, CCL24, NTRK2, FNIP2, IFI27, FBLN5, LOX, CTSS, ARG1, CKS2, C1QC, CLIC1, RNF121, SRSF3, SLC5A3, THBS1, PIGN, CLEC5A, HLA-DMB, COL15A1, ARID5B, SPTBN1, APEX1, RPS6KA1, STK38L, GPX3, CCL2, ARRDC3, GSPT2, PODN, CD72, CAV1, COLEC12, PTN, TOB2, PLAGL2, CCL14, PVR, ANGPTL2, TET2, COL1A1, MNDA, RGS1, FOS, KLF3, SIK1, CD53, VASN, FCN1, TNFRSF12A, APC, GUCY2C, MFAP2, CCL5, MAP4K4, ZBTB20, PTGS2, LIMA1, CPXM1, CLEC3B, LYN, LCP1, GPR171, IGFBP6, CALD1, STAB1, NR4A2, PDLIM4, ATP1A1, COX4I2, MYOC, CSF1, TNIP1, TMEM100, COL14A1, MRAP, CD163, UAP1, ITGBL1, ABCC1, CXCL8, ARNT, CPZ, NUS1, CBX4, CCDC80, GADD45B, CXCR4, C1QB, EBF1, IL6ST, MMP23B, SLC31A1, ITIH4, CD44, ADAMTS1, IL6, INHBA, ALDH9A1, CD248, CXCL16, RBM47, LAMB1, MX2, LMNA, GPC3, IGF2, COL1A2, COXFA4L3, CTSL, P2RY14, NUPR1, GRB2, TGM3, TXNIP, LGALS9, PMAIP1, COL4A2, FBXO30, TBC1D9, C4BPA, PIK3AP1, NFE2L2, PILRA, GJA1, PPP1R1B, GNG2, CYTH1, SLC39A14, NRP1, EPSTI1, MAGED1, COL6A3, SNAI2, LUM, DUSP16, TNFSF13B, MYO1B, PLAU, MKNK2, TGFBR3, SNX10, LRRC17, WSB1, COL5A3, ACOD1, RSAD2, PDGFRL, ING2, SERPINE2, PLEKHB2, TPM1, GADD45A, CCL8, ACSL4, STX3, CHD3, MSX1, P4HA2, CSF2RB, SZRD1, TNIP3, PHLDA2, NOCT, FXYD5, PDPN, ANTXR2, ID3, PRKAR1A, SMPDL3B, UGDH, ZSWIM6, KLF13, DSTN, POSTN, FBN1, RCN1, ZCCHC24, PNP, GPR137B, LTBP4, PCOLCE, ANGPTL4, ATRX, VCAN, OTULINL, TENT5C, PRSS23, LOXL2, KLF10, PLPP1, PDCD4, CD302, ATF3, PER1, ACTG1, IFNGR1, BAG3, LYVE1, DLC1, PKIB, HLA-DRA, TCIRG1, MSR1, C1QTNF1, CTSD, KLF4, CDH11, PRRG4, IGFBP7, LAT2, THEMIS2, NPC1, COL16A1, GPR183, FSAF1, NFKB2, THY1, EFEMP1, RARRES2, NUDT4, HLA-DMA, SUPT6H, TPM4, SLC38A10, POU2F2, SLC25A36, PTX3, FHL1, IGFBP5, ALCAM, DNAJB1, MX1, GLA, RRBP1, CRISPLD2, TMEM52, LPL, SDC2, ADORA2A, FZD4, TUBB2B, ECM2, OMD, STK4, AKAP9, ADAMTS4, DCN, CLK1, PTPRC, RRAD, TUBB, ARID4A, NFIX, ABCA6, IFIH1, PRDM1, EIF2AK2, RIC1, HSD11B1, ZNFX1, MAP1B, CCL19, FXYD7, GMFG, NABP1, MYLIP, CD80, IFIT5, LYZ, MBP, PDXK, CXCL12, HSPB6, MIDN, ERRFI1, TFEC, EMILIN2, RELL1, HES1, GALK2, CLEC2D, RFTN1, PIK3R1, TSKU, ZFP36, MS4A2, KLF2, TIPARP, PTGER4, FMNL3, CSRNP1, SERTAD1, CD2, HSPD1, SYNGR2, HERC5, PTK2B, CPEB2, APOE, CD9, TSC22D2, PIK3R5, CXCL6, DNASE1L3, TFPI2, GSN, IL2RG, HTRA1, SELENOM, VASP, CD274, PDCD1LG2, FAM43A, PLAC9, MSN, PFKFB3, TMEM243, MGAT4A, LGALS1, FSTL1, DNAJA1, GGTA1, EYA3, IFNAR2, EPCAM, APOD, ADD3, MFRP, CLEC11A, LCP2, HSPB1, CD209, IFI44L, ZC3H12C, RASA1, ITGAM, UBE2L6, IL7R, SCARB1, AREG, RHOC, LAMC1, CAT, AHCTF1, PLXNC1, NR4A1, PPL, MAPRE1, COL5A2, C3, PEPD, PDGFRB, FBLN1, F13A1, SOD3, MOV10, SPON1, SLC7A11, PGRMC1, ZFAND2A, LTC4S, IL1R2, LAPTM4B, CCR7, CAVIN3, CRABP2, SPTY2D1, GNG11, SPARCL1, FURIN, PMP22, IL1B, CCN1, PTPN1, GEM, ID4, RAB7B, GPR84, MDFIC, GIMAP6, TIMP3, MAFF, MREG, TARS1, NXF1, STAT1, CD74, IFRD1, CSNK1E, TRIB3, ZEB2, CNN3, RAPGEF2, IL2RA, P4HA3, C2CD4B, IL1A, HSPH1, EGR1, BRD2, COL6A1, GMNN, SERPINB2, CCR1, CITED2, TAGAP, OGN, CLEC4E, ABHD5, TUBB6, MKKS, FOLR2, TAMALIN, STAG2, PCF11, MTSS1, SERPINH1, BNIP3, FRMD6, SEMA3C, LGALS3, MEF2C, CXCL14, CDK6, MRPS6, IDO1, F3, PHF11, IWS1, POLR3D, MRPL52, SPARC, CAMK2N1, NIBAN1, PLK3, LUZP1, UBB, PIM1, MAF, AMPD3, MGP, ZNF503, SSBP1, CYGB, AEBP1, CDC42EP4, LONRF3, ZFP36L2, COL3A1, SLAMF7, MYADM, CYBA, SDS, RIGI, TSC22D3, TMEM150C, GLRX, CYLD, TENT5A, IRF8, HMGN3, SPI1, NUFIP2, RND3, JAML, AMBN, CD86, AQP3, SLC15A4, CLDN11, LITAF, BCL2A1, GRIA2, DAB2, DOCK10, ZFAND5, TUBA1B, SEPTIN11, MARCKS, CCND2, TMED3, F2RL2, TGFB2, ETS1, KIF1B, C1QA, RSRP1, RCN3, JDP2, ALOX5AP, IGF2R, MRC2, BGN, IER5L, ANKRD28, CHRDL1, ID1, KLHL21, FKBP7, PRRX1, CDC26, ANPEP, FGFR1, UBC, IQGAP2, PNRC1, PLPP3, B4GALT5, FGF2, SLC38A2, NFKB1, CD40, PMM2, NBL1

Column: Table_4.xlsx-Cluster2Mye-HGNC_symbol
Caption: Analysis of gene expression was performed using Seurat v**4**  Click here for additional data file
Genes (161): FNIP2, PFKFB3, CLIC1, TNFRSF1B, MNDA, CTSL, MX2, ADM, S100A4, MAPRE1, C1GALT1, RNF121, CBX4, S100A6, TACC1, PLAGL2, POLA2, GUSB, PLXNC1, IRF1, ZCCHC24, IL10, PLEKHO1, ZFP36L2, ZNFX1, CCL2, GLRX, PLEKHB2, BFAR, LSP1, IER5L, CCR5, CCNG2, BCL2A1, PNRC1, CTSS, PTPN18, NRP1, RAPGEF2, FMNL3, CYTH1, NFKBIA, MSR1, TOB2, CTSZ, OLR1, LCP1, CLEC5A, IFIT1, DOT1L, HLA-DQB1, MDFIC, FABP5, SMPDL3B, CXCL2, CKS2, RHOC, ITPRID2, HLA-DRA, SLAMF7, C4BPA, TNIP1, NFKB1, DUSP6, TXNRD1, CXCL8, FOS, EBI3, CXCL16, CTSB, IL1B, SNX10, ATP6V1F, CLK1, IL1A, MXD1, CD209, BHLHE40, C2CD4B, TNFAIP3, PIK3AP1, RGS1, NFKB2, UBB, LGALS1, GPR171, MX1, FAM111A, DUSP1, PRDM1, RELL1, ATP6AP1, CDK6, IFIT5, ABL2, KLF10, NAMPT, CD44, ISG15, SLC4A7, MAF, MAN1A1, INSIG1, ZFP36, TRAF1, RALGDS, CASP10, NFKBIB, ARHGAP18, CCL5, PLEK, NFKBIZ, JAG1, HBEGF, RNF149, PEPD, DOCK10, NR4A2, KLF4, MKKS, IER3, FOLR2, CSNK1E, CAPG, ATP6V1C1, SLC38A2, STK17A, RSRP1, RBM47, ATRX, FZD4, RNF125, CD9, CHST2, STX11, GADD45A, BRD2, NDEL1, KDM6B, TENT5A, CDKN1C, DNAJB1, OTULINL, LYVE1, SERPINB1, PER1, AMBN, NFYB, CFLAR, B4GALT5, TAMALIN, CD274, PIK3R5, UBC, CBLB, PIM1, NLRP3, CITED2, RPS6KA1, VCAM1, ARID4A

Column: Table_4.xlsx-Cluster3Mye-HGNC_symbol
Caption: Analysis of gene expression was performed using Seurat v**4**  Click here for additional data file
Genes (520): MRPS6, CAVIN3, RHOG, MXD1, AMBN, IGFBP5, CSRNP1, IL7R, CPZ, BGN, TAGAP, LITAF, IL6R, LAT2, KLHL21, JAML, PEPD, C4BPA, CPXM1, HLA-DMB, KLF4, IER5, MBP, RND3, MX1, APOD, ID3, MSX1, ARHGDIB, FZD4, WIPF1, LRRC17, MREG, B4GALT5, CAMK2N1, ATP6V1F, PNRC1, CAV1, ARG1, IQGAP2, TSC22D2, CLU, FNIP2, CYRIB, LAMB1, ZNF644, SERPINB1, SERPINE2, MNDA, COQ10B, DLC1, CD72, C1QB, IGFBP6, EFHD2, UBC, CXCL12, UGDH, ZCCHC24, LOX, FBXO33, FSAF1, HLA-DQB1, CHD3, SERPINH1, UBB, CCL19, RASD1, SLC7A11, SPON1, ANPEP, CCDC80, SERTAD3, CDK6, CREBRF, PGM2, GEM, MAGED1, GRB2, MRPL52, HSD11B1, ADD3, GGTA1, DNAJB4, PHF11, PIK3R5, PMM2, FAS, CITED2, HLA-DRA, ARID4A, SLA, UTP3, WSB1, ARL5B, ATP6AP1, CAT, HSPB1, TAMALIN, CNN3, PRDM1, PIK3AP1, ATP1B1, GNL2, MYOC, ZFAND2A, PPP1R15A, ZNF503, SELENOM, AIF1, MFRP, PTPRE, GADD45B, TMED3, CDKN1C, MKKS, PILRA, ABI3BP, TSC22D3, FKBP7, SVIL, C2CD4B, ALOX5AP, TLR2, ANGPTL2, BFAR, SPTY2D1, CD248, CAB39, HSPD1, TMEM243, POLR3D, HSPB6, TYROBP, SLC38A2, MX2, GALK2, RAPGEF2, TXNIP, LIMA1, IFRD1, ABL2, SIK1, TBX3, TIMP1, FHL1, TSKU, PCOLCE, ABCA6, ZBTB20, IGFBP7, ADAMTS1, CBX4, CRISPLD2, CXCR4, RAPGEF6, FBXO30, OMD, COL5A3, IFNAR2, CDC40, MYO1B, COL14A1, GADD45A, ANGPTL4, CSF2RB, COL16A1, RBM38, HMGA1, CLEC3B, LTBP4, SLC39A14, MRAP, TET2, CCN1, IER3, GRIA2, TIMP3, CXCL14, SPTBN1, TMEM52, CD274, RGS2, LCP1, NFIB, MPHOSPH10, NTRK2, FXYD5, MMP2, CBLB, CXCL16, LUM, DSTN, PDE4B, STK10, CD46, EGR1, CORO1C, MDFIC, AEBP1, ARHGAP31, RASA2, THY1, ITGBL1, CD80, TMEM150C, FCER1G, ZNFX1, NUS1, ADAM8, OTULINL, SUPT6H, ERRFI1, RNF19B, PARM1, FOLR2, SLAMF7, IL6, P4HA2, JPT1, NUPR1, DNAJB1, NBL1, PLAC9, CCL5, PRRX1, PLK2, FOS, CLDN11, CDH11, MAP4K4, MSN, KLHL15, PRRG4, PDGFRB, ID1, STX3, CLEC11A, GLA, CD209, PLAGL2, CEP83, CRYAB, TOB2, IL2RG, CDA, MAPRE1, ABRACL, PDLIM4, COL4A2, CLK1, GPR183, ARNT, TRAF1, S100A4, TNFRSF1B, TNFSF9, PLEKHB2, CTSD, CD53, CYTH1, RFTN1, PCF11, REV3L, MGP, NFIX, DNAJA1, BRD2, NIBAN1, PDCD4, SNAI1, RHOC, SLC8B1, TUBB2B, AKAP9, PLEKHO1, SSBP1, HLA-DMA, SNAI2, CXCL8, RRBP1, BMS1, INSIG1, FURIN, MOV10, TGFBR3, PDGFRL, SPI1, COL6A1, P2RY14, FSTL3, SLC31A1, GNG2, TNIP1, IER5L, IGFBP4, MFSD12, FGF2, NSRP1, RSRP1, LAMA2, NFKBIB, IL1B, KAZALD1, ACSL4, SLC19A2, TPM1, EPSTI1, FRMD6, MS4A2, TARS1, EBF1, MAP1B, CRYBG1, ACTR3, RARRES2, PHLDA2, BNIP3, CLEC2D, DDX27, INTS6, CALD1, SLU7, EFEMP1, BCL2A1, NFKB1, COX4I2, GLRX, SZRD1, PTRH2, SPARCL1, MIDN, NFE2L2, PLAU, EMILIN2, PLPP3, CEP78, ALCAM, STAB1, AMPD3, CCNL1, ACBD4, ZFP36, PCGF5, SLC25A36, GSPT2, ZC3H12C, ZSWIM6, PLXNC1, PPP1R1B, PER1, CLEC5A, CTR9, NR4A2, VCAN, SLC38A10, ANTXR2, P2RY12, APOA1, MFAP2, HES1, TRA2B, CYSTM1, TMEM100, COL15A1, TOPORS, KLF10, TENT5A, LYZ, FOSB, GPX3, ATF3, MTSS1, TGFB2, PID1, THBS1, CDC42EP4, SMPDL3B, NR4A1, PSMD12, SERTAD1, CKS2, SLC15A4, TRIB3, NRP1, IGF2, ALDH9A1, IFI27, FBLN5, CHRDL1, PIM1, DOCK10, CDC26, AREG, UAP1, LOXL2, ECM2, JAG1, PTGS2, IL1R1, IFIT5, LAMC1, TIPARP, ITIH4, EIF4E, CDK2AP2, KDM7A, TUBA1B, EDEM1, MRC2, C1QC, PMP22, CPEB2, RCN3, GTPBP4, APEX1, CTTNBP2NL, IDO1, EBI3, VASP, CD44, MKNK2, GMNN, P3H3, DAB2, PDXK, LYVE1, PPP1R10, PTX3, OGN, LRATD1, ETS2, LUZP1, ADM, MAF, CD74, HSPH1, EPCAM, DUSP2, PNP, FBN1, SNX8, F3, COL6A3, P4HA3, FGFR1, ETS1, RPS6KA1, FXYD7, SYNGR2, NFKBIZ, SLC5A3, CCR1, NFKBID, PTN, ZFP36L2, CCL2, FKBP10, LTC4S, DOT1L, STK4, BAG3, CTSL, ID4, SERPINF1, CCL8, STMN1, IL1A, SNX10, SPARC, KLF2, TCF7, TENT5C, CYGB, GNPNAT1, IGF1, STAG2, KLF3, MMP19, PODN, FMNL3, RSRC2, COL5A2, SLC4A7, C1QTNF1, COXFA4L3, NPC1, VASN, MYLIP, CD86, PLEK, PTPN2, GPR137B, ADORA2A, ING2, BHLHE40, CYBA, MAFF, NFKB2, SEPTIN11, GPR171, RNF121, LYN, ARRDC3, ORAI1, GPC3, DUSP1, TRIB1, PLK3, PPL, EMP3, GLUL, CRABP2, CAV2, F2RL2, NUFIP2, LONRF3, PTPRC, PKIB, CD48

Column: Table_4.xlsx-Cluster4Mye-HGNC_symbol
Caption: Analysis of gene expression was performed using Seurat v**4**  Click here for additional data file
Genes (176): MPHOSPH10, IFIT5, PHF11, SLA, FXYD5, CREBRF, KLF10, CXCL10, INSIG1, USP1, SIK1, RHOC, SLC16A7, PLEKHB2, IFIT1, AQP9, ITPRID2, GGTA1, CTSZ, CCL8, IER5L, CCL5, SNX9, C1QB, PRSS23, CXCL2, TNFAIP6, TICAM1, MX2, PHLDA2, IL1B, HMGB2, ZFP36L2, TAGAP, NPC2, TRAF1, ETS2, P2RY14, RND3, HLA-DRA, AMBN, KLF13, VCAM1, GPR183, PPP1R15A, CD209, CD274, GTPBP4, SERPINB1, RGS2, STK17A, HLA-DMB, TENT5C, DAB2, LGMN, CD163, PIK3AP1, LYZ, RGS1, CORO1A, FCRLA, MARCKS, SPART, PLP2, NT5DC2, HCAR2, SDC2, RASA1, CTSL, RSRP1, NOCT, ZFP36, SZRD1, ABCA1, PER1, GLRX, LYVE1, SOD2, CXCL16, FOLR2, DUSP6, NRP2, C1QA, IRF1, SOAT1, SMPDL3B, SLC4A7, CFLAR, ABL2, GADD45A, B4GALT5, COLEC12, PILRA, IL1A, PNRC1, SLAMF7, ZFAND2A, MMP14, ABRACL, STAB1, CLIC1, GIMAP4, ZNRF2, NR4A2, ITGAM, ISG15, CBLB, UBC, PLTP, CD74, ARID4A, SCARB2, LAPTM5, CDK2AP2, CCL24, STOM, RALGDS, EPSTI1, SASH1, RAPGEF2, MSR1, DDX18, BRD2, BMP2K, MKKS, CSRNP1, HLA-DQB1, FOLR3, CD14, CCL14, UGCG, TXNRD1, CCL2, CASP10, PHACTR1, MAP4K4, CXCR4, TBPL1, ATF3, IRF2BP2, CTSA, LYST, RNF121, MRC1, NFKB1, CKS2, CXCL8, KLF4, IFI6, COTL1, HSPA13, UBALD2, SRXN1, C4BPA, FOS, CASP1, ING2, CCNG2, ATP6V1B2, PEPD, CYTIP, MS4A2, MX1, ARRB2, C1QC, JAG1, CCND3, ZNFX1, NFKBIB, RGS19, EBI3, S100A4, CD9, NLRP3, FNIP2, IL7R

Column: Table_4.xlsx-Cluster5Mye-HGNC_symbol
Caption: Analysis of gene expression was performed using Seurat v**4**  Click here for additional data file
Genes (685): IFI27, LTBP4, GLS, TCP11L1, NUPR1, CRYAB, ETS1, NR2F2, PMM2, USP15, ID4, CHORDC1, EBI3, MED30, DAAM1, SESN3, THOC2, SELENOM, IL6R, EZR, CLDN11, PODN, TLR2, GLRX, PID1, TMEM52, PPL, IGFBP7, MAT2A, TNFRSF1B, CCL19, IFNAR2, KMT2E, RBM47, PELI1, CPM, NPM1, CD248, CCND1, FKBP7, CXCL8, HLA-DRA, DNASE1L3, PTN, FUBP1, STK17B, PDLIM4, CLU, SNX9, TICAM1, RUFY3, SMCR8, FOLR2, TMEM243, HERC5, EGR1, F3, NBL1, MGP, ZNF644, ATP6AP1, CCN1, GPR137B, OAS2, ARL5B, ZNF280B, SLC71A1, NAB1, GNG2, RCN1, CD2, SMPDL3B, COL6A3, APOA1, RGS19, PROCR, DENND4A, SPON1, ITGB3, TET2, CYGB, LPL, APOE, IL1R1, RNASE4, C1QB, SLC7A7, PDPN, IL2RG, SLC5A3, NFYB, EDEM1, RLF, STMN1, THY1, MFRP, COXFA4L3, KDM6B, PTPN18, ACTR3, EZH2, FGF10, CRYBG1, CALD1, HSPA13, SERPING1, CDC40, VMP1, IRF7, APEX1, CD48, BGN, DDIT4, PSMD12, SOCS3, IRF8, TLE3, CD59, MEF2C, ID1, SNX10, DOT1L, EHBP1, DSTN, RPS6KA1, MMP9, CTSB, CPXM1, TBX3, PLPP3, MREG, PACSIN2, RFTN1, MMP19, PEPD, CCR5, LYVE1, BRAF, HSPB6, AMMECR1, SQSTM1, PKIB, GPBP1, SLC38A10, FABP5, NDEL1, ADGRE5, ELL2, TPM1, MDFIC, ADAMTS2, SH3BGRL3, STX3, ING2, EPSTI1, ARG1, RHBDF2, RCN3, PTPN1, THBS2, RELL1, ABL2, STK4, CD83, ZNFX1, FHL1, TEK, PPP1R1B, TRIB3, COL5A3, MRC2, DHRS4, SOD3, ISG15, NAMPT, EMP3, TNFAIP3, EIF4E, ADAM8, P4HA3, HTRA1, CYLD, ADD3, NFKBIE, PTGIS, NRIP1, PRRC2C, MX1, LCP1, PLEKHB2, CCNG2, SESN1, CTTNBP2NL, AMPD3, BIRC3, G3BP2, ATP6V1C1, CASP10, EPCAM, STX11, AKR1C1, NFKBIB, CDKN1C, CAT, UTRN, ZC3H13, GPR171, LAPTM4B, CD53, COL5A2, CCL2, FSAF1, PLAC9, CXCL16, COL6A1, TASL, CCR7, MAP3K8, GGTA1, EMP1, ZNF503, CAB39, MGAT4A, DENND5A, STAG2, NFKB1, MX2, GIGYF2, MAPRE1, PEA15, CAV2, CCR1, CREM, IL1A, CD44, GPM6B, PLAUR, CEP170, PRDM1, FRMD6, ATRX, RASGEF1B, FOLR3, COL16A1, IDO1, CD46, CD209, CEP83, SPARC, SOD2, CTSD, MMP2, CNN3, ID2, ABI3BP, ORAI1, CDA, MEDAG, NRP1, FGFR1, KRR1, FBXO30, SPTBN1, POSTN, TRAF1, ALDH9A1, FBLN1, NFIX, C1GALT1, HLA-DQB1, IGFBP5, NPC1, IFIT5, ATP6V1B2, CD80, G0S2, EIF4EBP1, PRDX5, ARID5B, CSNK1E, TLR4, CLEC11A, LIMA1, HLX, PGM2, EFEMP1, NUS1, CD40, MGMT, SMARCA1, YWHAH, GK, HMGN3, GPATCH4, CAVIN3, UTP3, JAG1, C1QTNF1, ID3, RHOC, BNIP3, ANPEP, HEPACAM, EP300, MAF, GNAQ, RNASET2, RGS1, IL6ST, NOL9, GNL2, CMTM7, GUSB, RARRES2, ZEB2, TXNRD1, HMGA1, TFPI2, GPR34, EFHD2, P3H3, AEBP1, SERPINE2, GPX3, FXYD7, PCGF5, CLEC3B, CAV1, TXNIP, MFAP2, ALCAM, DCN, CDC42EP2, CYBRD1, PDGFRB, SERPINF1, ACTG1, NSRP1, MMP23B, ITIH4, IRAK2, C1QC, NIBAN1, KLF3, MAGED1, SSBP1, ATP6V0B, ATG4C, OTULINL, TSC22D3, RIPK2, CACYBP, ATP6V1F, ATP1A1, PDCD4, UGCG, LTC4S, IGFBP4, TFAM, PHC2, GRIA2, DUSP6, HBEGF, RAPGEF6, IGF2, FEM1C, C2CD4B, BAZ1A, TGFBR3, WTAP, GJA1, ACKR3, XIAP, LITAF, SGK3, ANGPTL2, PLEK, PRRG4, PTGER4, MSR1, MYO1B, GPR183, COX4I2, DLC1, COL15A1, FSCN1, TOX4, FZD4, CCNYL1, TCIRG1, EMILIN2, CREB1, PNP, CFLAR, AHR, LAMB1, MAP4K4, LOX, CCL14, TMED3, LUM, FOSL2, CNOT2, SLC15A4, SSPN, SNX8, CXCL10, CSF2RB, PTPN2, RIC1, PARM1, PCOLCE2, FAM111A, SOAT1, ATF5, CBLB, RALGDS, SVIL, SERPINH1, PHF20L1, NFIB, CD302, PLEKHO1, AMBN, CCL5, KLF13, ERN1, GPC3, FBLN5, MRAP, GIMAP1, PDXK, FSTL1, YBX3, OMD, AGTR1, RNF121, CDH11, TSKU, ARHGAP18, CLEC5A, OGN, SRSF5, VASN, SIK3, AP1AR, CAMK2N1, TBK1, RASA2, ATP2B1, PPARG, SLC39A14, MTSS1, SRSF3, TIMP1, POLR3D, JPT1, CHD1, TPM4, FKBP10, ADORA2A, FMNL3, GLA, PIM1, NFKBIZ, CFD, PRRX1, TMEM150C, GSPT2, NFKBIA, CDC42EP4, BCL3, NTRK2, MYOC, PI4K2A, CEP78, AR, AREG, IER5L, HEG1, AVPI1, MAP1B, DDX3X, POLA2, SLC2A3, IL7R, ASAH1, JMJD1C, ZBTB20, ETV3, RHOJ, TGFB2, XKR8, NRP2, EIF2AK2, LCORL, COL3A1, MSX1, THBS1, PTRH2, IGF1, ABCC1, CD86, RRBP1, ATP1B1, RAB7B, IRF1, CCL8, COL14A1, PLAGL2, M6PR, CDK6, REL, STK10, PTPRE, SETDB2, CYP1B1, BTG1, TENT5A, BMP2K, IWS1, PDGFRL, MFHAS1, ZCCHC24, ANGPTL4, IFIH1, MGST3, DOCK10, LCOR, PRSS23, GNG11, SLC46A2, PIK3AP1, CYSTM1, RSRP1, ABCA6, CXCL14, PFKFB3, RGCC, PMP22, DUSP16, MRPS6, KLF4, PTGFR, VCAN, DAB2, KAZALD1, VCAM1, TAPT1, PDE4B, EBF1, TARS1, MBP, GADD45A, IFIT1, MFSD12, CALML4, P4HA2, FBN1, PEBP4, MNDA, LAMA4, SUPT6H, MDK, ZC3H12C, GTPBP4, SZRD1, PIK3R5, B4GALT5, CSTB, RAP2B, MKKS, COQ10B, MOV10, TACC1, SFPQ, CGREF1, IL10, SRGN, NLRP3, ITPRIPL2, CDC42SE1, CSGALNACT2, ARNT, GFPT2, TMEM100, SLC4A7, CCDC80, FMO1, A2M, FOXJ2, GALK2, NFKB2, LYN, PHACTR1, IL1B, IFI6, ANTXR2, BACH1, ITGBL1, CD274, DBI, CRABP2, FGF2, INSIG1, TJP2, PER1, TNIP1, PHF11, SLC7A11, HNMT, PTBP3, LRRC17, CWC25, RAMP2, LOXL2, PCOLCE, FXYD6, FCN2, SLA, APOD, ADAMTS1, VEGFA, C1QA, SLC49A3, CLEC2D, MAP2K3, SLAMF7, BCL2A1, FSTL3, RILPL2, ADAMTS4, ARHGAP31, DST, DHX36, PLTP, CXCL12, AQP9, SLC3A2, KLF10, ESF1, SNAI2, DUSP5, SLC40A1, OLR1, SPARCL1, CXCR4, EML4, SAT1, RIGI, CYTH1, SLC8B1, F2RL2, PTX3, CHD9, MAT2B, CLIP1, FNIP2, ARHGEF2, CPZ, CRISPLD2, COL4A2, CXCL2, NR4A3, RAPGEF2, GEM, ACSL4, TGFB1, IGFBP6, TIMP3, SPP1, ECM2, HSD11B1, GRB2, ZFP36L2, CHRDL1, HES1, CELF1, UGDH, LAMTOR3, LAMC1, PLXND1, P2RY14, RSAD2, LAMA2

Column: Table_4.xlsx-Cluster6Mye-HGNC_symbol
Caption: Analysis of gene expression was performed using Seurat v**4**  Click here for additional data file
Genes (615): ATAD2, SERPINB1, ZNF24, RARRES2, KLHL21, MAP3K8, CITED2, IGFBP7, CPZ, CYSTM1, RNF149, TGIF1, FGL2, CDC42SE2, NRP1, COL1A1, PPP1R15A, RALGDS, IRF8, SLC15A4, CXCL12, ZNF503, PTN, CAT, CFP, MAP4K4, HES1, ANPEP, CALM2, MAP4K3, FAM76A, GGTA1, SLC38A10, STX11, ACTR3, CD14, FGFR1, SOD2, ALCAM, IL10RA, ABL2, LRCH1, GPSM3, ITGBL1, COL16A1, MYLIP, MGP, AGAP1, PTPN2, TGFB2, ZNFX1, IL6ST, TMED3, IGF2, COXFA4L3, JAG1, AQP9, LGALS3, ITIH4, SERPING1, LFNG, DDIT4, LPL, APOE, SERPINH1, GK, RNF19A, MSX1, SPARCL1, PLK3, ANKRD28, MKNK2, TMEM123, CCL8, FOSL1, C1QA, SH3BP5, TASL, EPSTI1, SRSF5, PLPP3, IGF1, MED30, SNX2, ERRFI1, SELENOM, RSAD2, SMPDL3B, RIN2, SOD3, UAP1, PPIF, PPARD, PARM1, IER5L, EML4, BGN, TMEM52, SERPINB2, LDHA, LRRC17, DNAJB1, LSP1, KDM7A, EVI2A, THBS2, SERTAD1, SERPINF1, SIK1, PILRA, PTPRE, PID1, KLF10, SGK1, ZFP36L2, CSF1, MSRB1, ADD3, MRPS6, ARHGAP18, CORO1C, IFIH1, AEBP1, ANGEL2, CCL14, SPART, ABI3BP, SLC19A2, ADGRE5, TXNIP, TJP2, FCRLA, TYROBP, MFAP1, CCR5, CAPG, CAB39, HMGN2, PMP22, FNBP1, FBLN1, CD302, RALGAPA1, C1QB, CLIC2, CHST2, RCN3, NFIX, RASSF2, CXCR4, NSD3, GPR183, ANGPTL4, CD83, CXCL14, RP2, COL5A2, ROCK1, FOS, FAM111A, CRABP2, FMNL1, JAML, GLIPR2, XKR8, PDE3B, WIPF1, GFPT2, CCN1, SLC7A11, TEC, CNOT2, GPR137B, VCL, RCN1, NUPR1, IRAK2, ATP2B1, SYNGR2, CCNL1, IKZF2, NT5DC2, SLC30A1, TBX3, MSN, DHRS4, ISG15, UBN1, VSIG4, UGDH, IL2RG, STK4, CXCL16, TENT5A, CTSD, SLA, OTULINL, ADAM8, SH3BGRL3, ITGA4, PMM2, CDH11, EBI3, MMP2, IGFBP6, ZFAND5, CRISPLD2, AHI1, RANBP6, TENT5C, RIPK2, TGFB1, GLUL, AREG, ARL5B, OGN, C1QTNF1, ATF3, RAB8B, COL4A2, COL15A1, CELF1, CCL5, TRIM25, S100A4, MBP, MFAP2, ID1, KLF4, DOCK10, MREG, SNAI2, EHF, SIRPA, PLPP1, TSPAN33, CDKN1C, CEP170, PCOLCE, NEK6, PDCD4, CEBPB, POSTN, CDK6, COLEC12, ABCC1, CAMK2N1, DNAJB4, SLU7, DIAPH1, GNG2, SLC25A36, CRYAB, USP1, TPM1, FSTL1, IFIT2, DSTN, ITGB2, THY1, LIPA, TEK, CYTIP, ESCO1, THBS1, RBM5, EMP1, TPM4, ABCA1, TMEM100, PTK2B, C1QC, SLC39A8, PNP, TCP11L1, ZBTB20, PRSS23, CXCL10, ARHGAP30, ZBTB41, TP53BP2, LY86, FKBP7, JPT1, TXNRD1, CELF2, LGMN, LOXL2, IL6, CCND2, IWS1, CAVIN3, GSPT2, CFLAR, GMNN, GADD45B, SPTBN1, PMEPA1, CLU, GEM, CTSL, NFKBIZ, FRMD6, VASN, HSPH1, DCN, MAFF, CRYBG1, SERPINE2, PNISR, P4HA2, MAP3K14, LAMC1, MRAP, COL1A2, FCN2, TNFAIP8, ACP2, PNPLA8, CEBPD, NR4A1, CSF1R, CSGALNACT2, MTF2, RGS10, COL6A3, TSC22D2, PDGFRB, TFPI2, GRK3, MFRP, ABRACL, ICAM1, PECAM1, CHRDL1, ECM1, GALK2, NDEL1, VCAN, TIMP3, NRP2, REV3L, ZNF644, DAB2, HMGN3, COL6A1, CDC26, ARNT, LONRF3, RRBP1, PLAU, ADAMTS4, NFKBIA, ASAH1, CPXM1, PTGES, FAM107B, SLAMF7, GNG11, EFHD2, CLEC11A, EPCAM, LUM, PEPD, FBLN5, ZCCHC24, RGS18, MAN1A1, MSR1, CTSS, CD53, CD74, TNFSF9, PPL, COL3A1, GPC3, SSBP1, OMD, ACER3, ITPRID2, S100A6, NBL1, ADORA2A, NOCT, FOLR2, CD80, SEPTIN11, LGALS8, STOM, KLF3, PIP4K2A, GADD45A, SOAT1, LRRC8C, SQSTM1, ABCA6, NIBAN1, SLC46A2, AMBN, BCAR3, SLC31A1, CTSA, PRR13, CPEB2, FCER1A, CYLD, IFI27, NPC2, SPARC, P2RY14, CCNG2, KLF2, EBF1, DLC1, IER5, CDA, SPP1, CLEC3B, FBN1, KMT2A, GLA, SERPINB9, CD209, PLP2, NUS1, FZD4, RFTN1, PLEKHO1, OAS2, IRF5, VEGFA, EVI2B, FXYD5, F3, HCST, P2RY12, ZFAND2A, AHR, TIAM1, CBX4, FNIP2, IL10, RILPL2, LAPTM4B, VASP, TRIB3, UBB, TGFBR3, P4HA3, TARS1, MRC1, HTRA1, CYBRD1, RNF19B, MRC2, PDPN, IFI6, STAB1, CD163, SCARB2, TNFAIP3, GPX3, RIN3, PIGN, NLRP3, EGR1, POLA2, HSD11B1, RSF1, CLDN11, C4BPA, PARP8, TNFAIP6, GSN, FOLR3, HDAC1, CTSB, ALOX5AP, PTX3, ATP6V1B2, LOX, TLR4, PIK3R1, RAMP2, CISH, CSF2RB, F2RL2, TUBA1B, CD48, IL7R, RUFY3, SLC16A7, GJA1, CCND1, IL6R, HSPB6, COL5A3, IFIT1, ETS2, SGK3, GRN, RAPGEF2, TSPAN13, LTBP4, DNASE2, PLTP, C2CD4B, HERC5, PDGFRL, APC, APP, IFRD1, PRRG4, CALD1, HLA-DRA, SZRD1, PIK3CG, FGF2, COX4I2, CAV1, ABHD5, CD248, RASA1, CCL19, ZFC3H1, PRDM1, PATL1, ATP13A3, ME2, MX2, PKIB, RBM47, MAT2B, RNF121, APOD, CRLF3, PGM2, SPON1, NTS, MMP23B, SRXN1, PLAC9, CCL24, RGS2, LIMA1, BTG1, FAM43A, CCDC80, IFIT5, CCL2, LYVE1, PGRMC1, IRAG2, VCAM1, APOA1, TIMP1, SKIL, CASP10, DUSP6, GRIA2, PPP1R3B, TACC1, CTTNBP2NL, CXCL2, EZR, EFEMP1, RGS1, ITM2B, PCF11, ID3, TCF4, KIF1B, POLR3D, APEX1, TIMP2, ANTXR2, N4BP1, GPR171, FTL, MYOC, HSPB1, RYBP, BAG3, MYH9, MMP14, LAMB1, MAP1B, SNAI1, ECM2, IGFBP5, SDS, CPM, PRRX1, MGAT4A, IRF1, PTPN18, CD9, RNASET2, CYGB, TAMALIN, NTRK2, FXYD7, AZIN1, TMEM150C, CD86, COL14A1, WSB1, ARID5B, ALDH9A1, P3H3, ANKRD33B, GNAI1, ATP6AP1, RND3, MAGED1
